Paper: PMC4935590
Source: Rummagene, which extracts columns of genes from supplementary tables. Genes are given as human symbols even where the study used another organism, and not in the table's order.

Column: v1.xml-Table_1-Gene_Symbol
Genes (29): ACVRL1, BMPR2, CCBE1, CXCL12, CXCR4, EDNRA, EDNRB, ELMO1, FGF2, FLT4, HGF, IGF1, LYVE1, NFATC1, NOTCH2, NRP1, PDGFRA, PDGFRB, PDPN, PROX1, S1PR1, S1PR2, S1PR3, STAB1, STAB2, VASH1, VEGFC, VEGFD, ZAP70
